Source: Rummagene, which extracts columns of genes from supplementary tables. Genes are given as human symbols even where the study used another organism, and not in the table's order.

Genes (39): HOXC6, HOXA5, HOXA13, HOXD9, HOXC11, HOXB2, HOXC13, HOXA1, HOXB7, HOXA6, HOXB5, HOXD1, HOXD12, HOXD10, HOXB9, HOXD3, HOXA9, HOXD11, HOXB8, HOXC5, HOXC10, HOXC4, HOXB1, HOXB6, HOXA3, HOXB4, HOXC8, HOXA2, HOXA10, HOXD4, HOXA7, HOXD13, HOXA11, HOXD8, HOXC9, HOXA4, HOXB3, HOXC12, HOXB13
Column: 41598_2021_82472_MOESM2_ESM.xlsx-Supplemental_Table_1-Unnamed_0
Caption: Supplementary Tables

Paper: PMC7854582
